Source: Rummagene, which extracts columns of genes from supplementary tables. Genes are given as human symbols even where the study used another organism, and not in the table's order.

Genes (1938): CFAP251, NEU1, TMEM158, GP1BA, ACSL5, PI3, MUC5B, ZNF777, HBEGF, HSPB8, DENND3, SIX4, ABHD17C, ROBO3, NFKBIA, FRY, CASKIN1, SPOCD1, PAIP2B, IGFL2, HUS1, CHST3, CTSV, PRSS22, SLC45A1, DHCR7, IL17REL, PXYLP1, TFPI, MATN2, BID, STARD4, TMEM8B, FBXO27, MYLK3, PTN, ZNF341, PANK3, COX6B2, CD82, PXDC1, MAP2K6, TERT, DHRS9, PPP1R36, SEC14L2, ROR2, PEX11G, TMEM268, TMPRSS5, EYS, FASTKD2, B4GALT2, IKBKE, HHIPL2, PZP, PLXNB3, PDE3A, LMNTD1, MOCS2, ETNK2, ZC3H12C, ETFDH, WDR64, CELSR2, RBM43, PAQR6, LRRC38, PRSS56, HRCT1, KIF21B, CD24, TTLL3, C1QTNF3, DENND2B, TXNIP, ADGRA2, MFSD12, CADM1, NEK10, NPY4R, COXFA4L2, PIEZO2, ZNF630, CEBPG, ARHGAP6, FRMD4B, TOGARAM2, RGL3, LRRC23, C3orf22, TSEN15, MOGAT3, MMD, ATP8A1, ACTC1, SERPINE2, TENM2, TRIB3, PRKCB, STRA6, ATP9A, NRIP3, MUC16, RASSF9, ZC3H12D, COL16A1, IL7R, WHR1, ANTXR2, MDK, SERPINH1, SLC12A3, EOMES, SPINK1, CAPS, NSDHL, KIF12, CLMP, MFAP2, EGR4, SLC43A2, DLX4, MEIOB, MARCOL, SLC34A3, NATD1, C17orf113, CYP2U1, TRNP1, PNPT1, IL6R, YPEL4, DENND6B, ST3GAL5, CD163L1, PPP1R13L, RPS6KL1, MMP17, MFSD2A, C4BPA, IGFBP6, ARHGAP8, ZNF843, HBA2, GRAMD1B, IRF7, KRT86, SLC9A3, KRT16, BIRC3, JPH2, RGCC, GAREM1, DYNC1I1, SRGN, MAP3K12, GLTPD2, GAB2, LYPD5, PEAK3, SULF1, FABP5, ZNF831, STS, SLC6A3, TOMM5, CACNB2, ZBTB20, ITGA10, PDIA4, BEAN1, KRT81, ALOXE3, DYRK4, LARP6, MYOZ1, INAVA, SPRY4, KRCC1, MSMO1, RAB11FIP4, PRSS27, NRG2, SEMA6C, TLE6, ADRA2C, GPR3, OOSP3, NRIP1, MCL1, IL1R1, DHX9, GLCE, PCYOX1L, CES3, C2orf15, ZNF213, NTF4, HCFC1R1, DMRTA1, KLHDC7B, SFTPB, DPP3, THBS3, ACSL4, CIMAP1C, ZNF32, IFITM1, YJEFN3, SOX18, PHKA1, FBXO17, SORBS2, CLCN4, S1PR4, PLEKHG1, CEACAM19, PLAC1, GPR87, SCART1, ADAMTS14, SCNN1A, CDC42BPG, PPARG, LINC02798, AMIGO2, CASP1, AKAP12, TMPRSS3, SRPK3, CCDC3, TNFRSF13C, ADAMTS7, CREB3L3, SKAP2, SPAAR, ISLR, SGMS2, PERM1, IDI1, TTLL9, CPED1, GLRX, HSPA12B, HSPA8, USP43, KAT14, HPD, CHPF, TCP11L1, ADAMTS13, DNAJB2, TRAFD1, CD58, AFAP1L2, ADORA2B, PAQR5, ZNF704, NFKBIL1, FAM50B, DOCK2, CXCL3, ADGRG6, VASN, SYT15, MCCC2, NMI, CLEC2D, RASL11A, IGSF23, SPTLC3, PPIB, NAA15, KLF4, OIT3, SLC6A7, VEPH1, LCN12, SHISA2, PRPH, CMYA5, GALT, HSD17B14, GZMM, FGF22, NT5E, TUBA1C, TXNDC5, RGS9, NFKBIE, TUBA1B, PGM5, GABBR2, ASPH, NRP1, ITGAM, MS4A7, SLC1A4, GNAZ, CABLES1, PDZK1IP1, ATP1A1, CCN2, ASS1, SPATA9, KRT23, BRI3BP, CLSTN2, ENO3, AMOTL2, PARP4, PAOX, ITGB8, SPATA4, NYAP1, SP140L, DKK1, SLC7A5, GABARAPL1, TBXA2R, PRR5L, CDH2, GAS1, GCAT, TNFRSF1B, PLIN2, CCDC163, OASL, CRTC3, BDKRB2, SEC24A, CORO6, PLAC9, MYLK, CTNNB1, RBM47, C1QL1, TBXAS1, KCNH5, CROCC2, SARM1, TXLNG, FOXB1, MCF2L, PTP4A3, RORB, NFKB2, C1QTNF1, PTPRU, ANKRD2, STC2, GARIN5A, ZNF365, WDR88, C16orf96, UNC13B, CRLF1, ADGRD1, HIPK2, GALNT12, FOXL1, KCNK3, ZNF419, NFIL3, CTH, IL11, MARCO, MPZ, CMTM2, DMD, ATP2A3, CEBPA, TRAF1, MYEOV, AGMAT, CPAMD8, JAK3, HSPA6, TRIML2, CTSC, CXCL8, PPP1R3G, MOSMO, CHPF2, GCNT2, EFHD1, KCP, SLC22A4, UBE2N, CDH1, CREB3L1, GPR75, B4GALNT2, SLC12A1, FANK1, CEP112, NRG1, LOX, TENT5B, BZW1, TMEM121, CSGALNACT1, GTPBP2, BCL2, ASB2, PSG6, STC1, PRSS36, PPP1R3C, TNF, ELANE, LGALS9, SPEF2, SERPINB8, UNC13A, MCTP1, FBN2, TNFRSF10A, ENTPD8, TSPAN5, PSPH, LUZP2, HSPA1B, TNFRSF11B, SPAG4, RMDN2, H1-5, ANO9, C1orf198, TMTC1, ABLIM2, TMCC2, SLC51B, COX7B, SPON2, EXOC3L4, ST14, KIF17, PIH1D2, RASGRP3, PHLDA1, ACP3, PTPRQ, PILRA, ARVCF, NAMPT, SKOR1, JPT1, TAS1R3, DHRS13, SEPTIN1, PKD1L2, GRAMD2A, RBM12, MARCHF3, MYOM3, RORC, B4GALT6, TXNRD2, SYT7, HKDC1, TNFAIP6, SLC13A4, RASGEF1B, GLRB, VAV3, CHRNB1, ZNF556, TLR4, SBSN, MYH4, BNIP3L, CCN1, GNG11, NHSL1, HRK, KLHDC9, HIF1A, TUBB4B, CPPED1, SLC6A15, RNF39, TSHZ2, VWA5A, DEFB1, FOXS1, TMEM178A, CCNI2, CDK18, LARGE2, CALB2, TRAPPC6A, PRKCH, SLC12A8, BAD, CBLN3, DDX10, GEM, RGPD5, DCST1, SH3RF2, CEMIP, WDR31, PKP2, GABRE, ACSF2, SDSL, BMF, SAMD4A, GOLM1, PTH1R, LDLRAD4, ALPP, COMP, NIPAL1, GSAP, CARS1, MSH5, TLCD3B, GPR183, JDP2, KCNK15, PPP1R3E, NXNL2, ODAD4, TTC6, MEGF8, SGK2, ARRDC4, EGR1, CHRD, LGSN, FOS, SPOCK1, CCDC188, DUSP6, PIWIL3, MYH8, PNCK, AP1S3, STN1, ADI1, CNGA1, CALY, PFN4, MORN4, PLCD1, CAPZA1, DHRS2, PNMA2, SMIM1, CCDC187, LDAF1, GABBR1, APOL6, MYO7B, STAMBPL1, FSTL4, ZNF501, WTIP, CBR3, B4GALNT1, MBNL3, MALL, PTGER2, ZBED6, PTGDS, FABP3, RCBTB2, TEDC2, ZG16, PDGFRB, PDLIM4, CHST6, ARHGEF37, C2orf72, HMGCS1, MYBPC2, ICAM1, CAMSAP3, CYB5B, TSPAN8, SDF2L1, TMEM45A, MYADML2, INSL4, MAPK8IP1, GDPD1, TMEM52B, SCARA3, OLFML2B, GCOM1, ANPEP, FSIP2, PSMD12, TBC1D3L, MEOX1, NIPSNAP3B, CD177, C1GALT1C1L, C20orf96, DUSP4, ARHGAP40, TSPAN13, GPR155, GAL, PDIA5, LRG1, LAMB3, S100P, CD53, SARS1, ZNF66, TRANK1, DCST2, RNF224, IGFBP1, GNE, HDAC11, INPP5J, NAV3, LGR6, POLR1F, SLC2A3, MAP1LC3A, SVOPL, TINCR, CHAC2, CTSS, IFI16, CD22, PHETA1, KCTD15, P2RX1, DMGDH, KRT80, CARD6, ACTR3C, CTIF, TTLL1, GRIK2, ITGA2B, EML2, TYRP1, RUNDC3B, CFAP57, AMHR2, RASSF7, COL25A1, CARNS1, NCEH1, GPR173, ZNF358, MYH15, DDAH2, LYRM9, ESF1, MSRA, TMEM132D, CCDC177, TNFSF9, TSSK6, C1QTNF12, PITPNC1, CACNA1D, IL18, DCBLD2, NDUFAF4, SLC24A1, VGF, PRDM6, SLC7A8, ACP6, ZFYVE28, PLSCR4, POU6F1, SPINK4, PLPP7, LANCL2, HSPB7, JAZF1, POP1, PSG1, CYP24A1, LRRC75A, CACNA1G, COL6A2, RNF112, PHOSPHO1, PADI3, GRIN3B, ESPNL, HS1BP3, STXBP6, H2BC4, PSMA2, ULBP1, MMP24, NFKBIZ, HDAC6, IFT46, LOC122539214, RPGR, THPO, PHC1, THSD4, LOC400499, LATS2, GBP3, MN1, TAP1, RHBDL1, AQP7, THSD7B, PRTN3, BACE2, FBXO44, MYOM1, ANK2, PDZD4, CAMK2A, ZBTB38, C13orf46, CLCNKA, DUSP2, MRGPRF, CYGB, PLEKHH2, MAGEB17, PSG9, MATN4, METTL8, SLC2A4, TOP1, USH1C, EDN2, CPQ, TBC1D19, DNMT3L, HSF2BP, SYNGR3, TMPRSS6, OSBPL7, PCDH1, PHF21B, SHISAL2A, FOXA1, GPRIN2, RBM20, NUPR1, TTC7A, MOB3B, BTBD8, PADI1, SLC1A2, CEACAM1, FGD6, PSG2, SDC4, MESP2, CIMAP1B, OLFML2A, SLFN12, LOC102724428, PLA2G3, KREMEN1, TP73, CLTCL1, BCCIP, FN1, RAB17, SYNC, COMMD7, ERLEC1, CREB3L4, EMILIN1, BFSP1, HPCAL4, INSIG1, PROM2, SYNPO2, CD9, CAPN9, NOCT, HSPD1, GSTM2, RAET1E, YPEL5, NFE2L3, PPM1H, DCAF13, PRDM8, DEFB131B, SV2B, RTN2, TNNT1, RHOBTB3, ZNF132, PABIR3, FUT1, GALNT13, TMOD1, C8orf58, HTR1D, ARNT2, ARSL, PSG5, DBI, LY6D, MYH13, BCAS3, RIMS3, ACOT1, ADGRA3, AFF3, CRIP2, CPE, CIRBP, PLIN5, GCNT3, TNFRSF10C, FGFBP1, LYPD6, GRID1, ZSWIM9, SNCG, ARF1, SPAG1, NETO2, SYNPO, ZNF665, MAP1A, LRP1, VMAC, MYCL, CHAC1, NCLN, HDDC3, CLIC3, F2R, SIK1, SELENOP, CCDC15, CHD5, NEGR1, CENATAC, FYN, INTS13, IL33, AMT, ATP11C, NCF2, IL17RE, SERF1A, ERG28, ELK3, TP53I11, CA9, MVD, ARHGAP26, GRIK5, CXCL10, CRISPLD2, GAL3ST1, KLK1, C10orf90, ZDHHC11B, ZNF599, AK7, DAB2, COL26A1, AQP11, RBMS3, SPTBN4, MISP3, SEMA5B, CGN, RCAN3, HAS3, ACSS2, FBXO2, CPLANE1, DMBX1, CHRNA4, TMED1, ZFP36L1, NUDT4, ALG8, SYT15B, PKP1, TENT5A, MAST1, COL9A3, GPC2, POU2AF2, DIRAS1, BCL10, MPZL2, ALPG, IL6ST, CCN5, SQSTM1, DUSP8, AXIN2, PRNP, ADGRE5, CSF2, TSPAN2, ELOVL6, SLC5A3, NTN1, ZFR2, TBC1D8, TMEM139, AOC2, KRT9, ATF3, ADGRG5, PDGFB, BAMBI, AKTIP, SBK3, FOXQ1, RASIP1, ZNF311, CARNMT1, DGKD, APOBEC3B, ATP8B4, CDCP1, CALHM5, KYNU, ANKRD37, GADD45A, LY6K, TMEM9, DDIT3, NHS, C4orf36, EFNB2, NLRC3, DNAI7, CARF, SEMA6D, IGSF9B, KRT7, SNED1, LRRC2, ADAMTS10, DTX4, HOXC4, SLC27A6, APLN, TRIM54, ITGB5, REL, PRRT2, IL31RA, WFDC3, B3GNT5, PCDHGA1, MUC2, DLX3, VEGFC, CASP14, TRPA1, ITGA2, LTF, SCG2, CHST7, SH2B3, CAPN11, HDHD2, KCNJ4, PCED1B, ALPI, TRIM66, SELENOW, PHLDA2, MORC3, AMPD3, RHCG, SLC25A42, HDC, ASNS, SEMA3D, FN3K, MYH1, OTUD7A, PCDHGA11, RASGRP1, ZNF598, RELB, RAB7B, FAXC, ARC, GPR153, LARS2, DOCK8, EVI2B, TVP23A, SMC1B, TNNC1, AKR1C1, LDHC, C6orf132, FAM9B, C19orf33, NOXA1, EPPK1, KIF26A, CAPN5, ZNF497, TLR5, CERS4, RGS11, SYDE1, PCK2, NCOR2, INHBE, GNA15, ARHGAP33, HOXD9, ALPK2, GARNL3, TBCEL, GARS1, NPHS1, CPLX1, ERLN, WDR72, AOC3, RYR1, SMARCA1, CSF1R, CDH3, PUDP, CARMIL2, ALKBH3, MVK, FOSL1, MAP2K3, PITPNM3, ATP6V0C, SLC29A4, GOLGA6L7, NMB, FASTKD5, AARS1, LHFPL2, CRB2, MUC3A, ZNF48, KRT34, PRDX6, USP6, C4B, PCDHGA10, SLC43A1, GPNMB, GADD45B, PPP2R2B, DOK7, VTN, ANXA3, CCDC9B, MAP2, ARHGAP25, RHBDD1, NCK2, BRME1, PALM, CRYAB, VGLL3, DMBT1, TSACC, CFAP58, PRDM10, CACNA1F, PROCR, MTUS2, SCUBE1, CHL1, CCT4, MMP11, STAC3, RBM14, GCSH, LMTK1, ULBP3, TTC21A, DDR2, MYT1L, PPIF, C1R, OPN1SW, RAB32, RNF182, NCCRP1, ARL4C, HEG1, FSCN2, OSCP1, SQOR, MAPK13, GSG1L, ID3, SSC5D, SPATA6, SEMA6B, KLHDC8B, H6PD, PSD3, ARPIN, HMG20B, STON1, EPS8, TMEM79, SLC1A1, KRT40, TAP2, TMEM33, FAM167B, AKR1C2, AVPI1, TMEM59L, PRODH, UROC1, IZUMO4, TTC9, CILP2, RAB26, TLE2, DNAAF1, ANKRA2, OVOL1, ALS2CL, CRB3, SLC7A2, SLC39A10, CDH4, C1GALT1C1, NKX2-1, ODAD2, ITGA6, PTGER4, IFNGR2, CBS, ERAP1, RXFP1, IQSEC1, ABLIM3, COL18A1, UGDH, ITPRIP, WNT11, ENO2, EPHA5, RHOB, ACTMAP, PSORS1C2, WFIKKN1, CYP3A5, NUDT18, LTK, ANKRD63, FAM110D, PER3, KNDC1, EVA1A, PCSK1, ARSI, PSMD1, SPIN1, NALF1, TCIM, HMGCR, CTNNBIP1, PDLIM5, SMAD7, THEM5, LYAR, SESN3, HSPH1, LOC102724560, MTHFD1L, GPRC5B, KCTD11, U2AF1L4, ABCA5, PIP5KL1, LHX9, COL4A6, AHNAK2, CHORDC1, ANO2, HLX, ADAM21, ARHGEF25, EDN1, SOX17, NTN3, PLA2G4A, BSND, GABRA3, PPEF1, TSPAN19, AGT, SORL1, TNC, CADM4, TNFSF18, ASAP3, PDZD7, C14orf180, PSME3, AHRR, SEPTIN5, RAB20, ATOH8, ACSL1, CARD14, GATA1, ABO, KCNMB3, RIGI, LCNL1, AREG, KRT17, FRS3, RELN, FAM124A, CD44, YPEL3, FKBP14, BCL7A, SLC6A9, TMEM269, SOX6, TLCD5, MAB21L4, MUC5AC, SLC2A6, MRO, ANKRD24, CSDC2, IRAK2, SDC2, CYCS, PRSS16, EEF2K, LGALS9B, ART1, DCLK2, AJUBA, ING4, SLCO2A1, ALPL, HOGA1, PHGDH, ZXDA, DERL3, ZXDB, LIMS2, SDK1, CNKSR3, DISP2, REEP2, CRLF2, DRP2, WNT1, GCGR, AKNAD1, ZNF514, ENTPD2, ZFP90, RGS2, ADAMTS15, CHST13, CCDC191, PBX1, KIAA1614, TLN2, GPAT3, ATP8B2, SEMA5A, FKBP4, INHA, BLK, EGLN3, AHSA1, L1CAM, MAMDC2, IMPA1, POU2F3, CNKSR1, STAC2, CMKLR2, UPK3B, C11orf71, IPCEF1, TRIM46, CUEDC1, OSMR, ERGIC2, GPR17, PATJ, PABPC4L, SNTB1, SALL4, SUSD2, FRMD5, CAB39, SLC25A27, ADGRB2, PIGZ, IZUMO1, ST6GALNAC4, GGACT, BMP8B, FBXW4, METTL25, CFD, CENPV, WNT10B, SFPQ, PPP1R15A, SPEG, RASSF2, AIRE, SPRY3, CACFD1, PPFIA4, HSPA4L, RAB36, ESPN, HYCC1, UXS1, BLTP3A, ATF5, EDEM3, OAS3, NPY4R2, ID2, OLFML1, C11orf91, SPINK13, MOV10L1, ADAP2, MORN1, HMCN1, GPRC5A, ASPDH, RERG, NDRG1, LAPTM5, HAL, TYW3, YBX2, MAP1B, RNF157, FNDC3A, PDLIM2, DIPK1B, CLU, MARVELD1, ZNF185, CYS1, CALHM3, RHOBTB1, LMO1, PBDC1, SCAND3, HSH2D, FGF2, CCDC74B, NEBL, OBSL1, CGAS, KRT15, MCAM, GNG7, LYPD1, NLRP10, FYB1, HSPA1A, TBX3, ATP6V0A4, TSC22D3, MXD3, TNFRSF21, GRM4, NBPF1, CRYBG1, MAB21L3, SYCE1L, FGF21, SPTB, FOXN1, ZFP3, TESMIN, PSAT1, CLCNKB, SLC6A19, PKIG, SLC12A2, SLC16A8, NUP205, SLFNL1, CCL28, TEF, RNF187, SH2B2, ARFGEF3, ACKR3, C21orf58, SESN2, TPST1, FAM3C, NPIPA1, ZNF362, HSPE1, HPN, PNMA6A, TCN1, ERAP2, ELN, LMAN1, MARS1, CRYBB3, EPB41L1, SFTPC, ADM2, ZNF19, PRX, MISP, RENBP, TBX19, RAB27B, CRYZ, GDPGP1, UNC13D, C5orf63, SAPCD1, STIP1, BAG2, MAFA, FLRT3, HOXA5, MFSD1, DLC1, ACO1, KRT39, NXPH4, APBB1, OPHN1, GNG13, CXCR4, AHR, GRIP2, NECTIN4, VIPR1, TRMT9B, PCID2, CDC42EP1, ART5, ENTREP1, MAST4, WDSUB1, ENOX1, IER3, SERINC5, ACOX2, CYP51A1, TXNRD1, DUSP5, ARHGAP29, FAM178B, ABCG2, HPGD, KCNQ1, HOOK2, ALYREF, TNFRSF9, SLC22A15, PSD2, FAM13C, KCNH3, HMGA2, SH2D1B, SEMA3A, GFPT2, PSG7, LMNTD2, CFAP210, CLDN7, TFEB, ARHGAP4, CDK14, PIWIL2, CPD, GSDMB, MLKL, GCLC, MICA, ETNPPL, APBB3, PTGS2, ERBB3, PEX39, PRDX4, SMPD3, DISP3, PSG4, CLPTM1L, INHBA, ALDH1L2, ZNF517, HDAC5, UCN, FAM227B, FAR2, ZNF846, ATP10D, PMEPA1, TMEM53, SPACA9, SLC4A3, PRSS53, TMEM191B, LOC124900467, POLR3G, ADAP1, ACAT2, RHOH, PPOX, ADGRG2, MFAP5, SLC60A1, TCEA2, NUDT17, PROZ, FBF1, DNAJA1, SIPA1L1, IRF5, EMP3, KIAA1217, GAS7, CLUH, RCOR2, RNF19A, CASZ1, ERI1, MPDU1, LGI3, SLC22A11, GPD1, SCN1A, DNAL4, BMP4, CUTC, KCND3, TSPAN33, ACTRT3, EARS2, SAMD12, SHC2, IL27RA, ABTB1, HSPA4, NUAK2, TTC27, OCA2, C2CD4C, CALR, MARCHF2, LRATD2, KLC3, SGO2, PCDHB15, GLA, DBP, CDH5, SLC36A4, LDLR, PRPF40B, CASP4, TTC7B, CACNG3, PROM1, IPO4, FASN, HPCAL1, PSPC1, SLC20A1, MYH2, FBXO43, POR, INTS7, CSRP2, ZNF862, VIT, NKD2, MARCHF9, ESCO2, NINJ2, ID1, HOXD8, PTDSS2, PDP2, TXK, TNFRSF14, DUSP9, SYT14, COBLL1, HMMR, NEDD9, PCDHB12, RDM1, CTSF, ADAM33, PLCB4, IRF2, ZDHHC1, PCP2, WNT9A, BRICD5, TLCD2, COL9A2, NOTUM, FBLN2, CFAP74, SLC22A5, PLPP3, MAP4K1, RIBC1, MRPS35, LRRC32, FOXF2, FST, IFI27, MRAS, C4orf33, GNB1L, LOC124903372, KRTAP5-1, INKA1, GRK1, RFXAP, SCNN1D, CNFN, SPINK5, PARD3B, ECEL1, APOC1, PTGES, IL22RA1, MEGF6, AMN1, ZNF395, KANK4, BCAS4, SLCO3A1, MRPL23, ZNF595, RCCD1, ABCA13, ASPG, FZD9, HSP90B1, DOCK11, CXCL2, LOC102724594, PJVK, CCDC24, GATA3, OTOG, DOCK3, THBS2, LRRC8C, EBI3, FHDC1, SCN4A, RAB3IL1, RORA, ARHGAP28, NIBAN1, PLEKHG4B, XPC, FCRLB, AKIP1, B3GNT6, RRAD, PDZK1, TGM2, FOXP2, CELF2, SPMIP4, SUN3, AGTPBP1, BAG3, CNGB1, RASA4, TRIM45, FGFBP3, UCHL3, HLA-B, CA12, BEST1, RNF223, SATB1, PGCKA1, H1-4, LDB3, DOP1B, LCA5, H1-0, MST1, NYAP2, PTPRN, ZNF821, PSMB2, ANKS1B, WNK4, ULK1, C4A, DIO3, PLXNC1, CHRM3, GPIHBP1, SMIM45, VWF, EVPLL, C11orf86, GALNTL6, IL20RB, NRP2, DAPP1, DENND1C, SRRM4, TRIM31, LRRC37B, ODAD3, CTSL, AKR1B1, SERTAD4, CUX1, EN1, GPRC5D, WWOX, CD55, SPARC, DDN, TGFA, COL4A4, HSD17B7, FKBP5, SDCBP, VWA7, CA5B, CYP2E1, HSP90AA1, FOXP1, TMOD2, RNF19B, LCN2, PRDX3, MMP19, TMEM255B, STXBP3, IL32, ALG9, TNFSF15, BCAM, FBLN5, ATP5MC1, FXN, SYTL2, ANXA8L1, PIK3C2B, FDFT1, TIGD7, TMED5, C1QL4, ANXA10, PANX1, TMC5, C20orf204, SH2D3C, LBH, COL4A3, LRP8, PLXDC2, TUBB4A, BCAR1, ECM1, BMPER, HR, CUL4B, SLC2A8, FOSL2, PAQR8, DOCK4, SLIT2, TIMP1, TGM1, CYB5R2, ADGRB1, MAFK, OLR1, LRRC26, LRRN2, SH3BP1, TGFBR2, RHBDF1, CAPN2, SPX, ANGPTL4, LANCL3, RBM24, GRPR, EXD3, OR2I1, PKP3, PDK4, NUMBL, NEXN, SLC3A2, EREG, HES4, P4HA3, TLR6, ANXA9, COL5A1, PCDHGB7, DES, TAFAZZIN, GBP2, SLC25A29, COX16, SAMD11, ERVMER34-1, H1-10, NNMT, CLDN4, NID1, DHDH, MAGI2, F2RL1, RBP4, SOX9, SORCS1, PLLP, OAF, ENTPD7, B3GNT3, HIF3A, SYNE1, KLF13, NEURL1B, HCN2, CDHR5, CRACDL, CLGN, ULK2, DNAAF3, PARP6, TRMT10C, GLS, SORCS2, ALOX12B, MASP1, AKR1C3, SETBP1, EGR3, MBNL1, MYH3, ZNF267, ZNF580, MT4, OGDHL, KRT83, TENT5C, MSRB3, RTKN2, PAG1, EPB41L3, GLI1, DUSP10, HEBP2, ANXA1, SMAD9, FOXO6, TTC12, TNNT2, NME9, DEGS2, GLI2, PHLDB1, APLP1, PROC, RIMS4, ZNF396, NR4A3, ADAMTS6, PSMD11, H2BC7, VWA1, TMEM266, TGFB2, KANK3, DNAJA4, AOX1, RARRES2, CYP19A1, GUCY1A2, BARX1, COL1A1, ANG, HHAT, OAS1, ZNF467, MB, CITED2, ABCG1, MAPK4, SQLE, MDFI, CACNA1H, RHOU, CBLB, GREM1, TFB2M, ANKRD1, IGFL4, TEKTIP1
Column: Table_1.XLSX-Sheet1-Supplementary_Table_1_The_2_693_differentially_expressed_genes_DEGs_preferentially_expressed_in_PC3_DP_compared_to_DN_cells_in_RNA-Seq_analysis_FC_2_and_FDR_0_05
Caption: DN cells, and PER3 was still among the most downregulated DEGs in DP cells (**Supplementary Table 1**)  Click here for additional data file

Genes (1928): NOCT, STAC3, ARNT2, FAM178B, TNNT2, AHNAK2, WNT11, SPAG4, RAB20, IFNGR2, MFSD1, SFTPC, TSHZ2, RGS11, ULBP3, ERAP2, SPON2, ADGRA2, COL4A4, CEP112, POU2F3, YPEL5, TUBA1C, DAPP1, GAS1, PRTN3, MAMDC2, ADGRG5, GABARAPL1, PRDM10, GLI1, TBC1D8, METTL8, ZNF556, HSPA8, RNF112, CENATAC, CYB5B, MCL1, CXCR4, AGT, BRME1, LOX, TCP11L1, GLA, ACTMAP, BCAS4, PTPRU, F2R, EDN2, NBPF1, PRDX4, STC1, GRPR, JAZF1, MUC5AC, LMO1, PLLP, MAFA, LATS2, AP1S3, CALHM3, KANK4, MSH5, TGFBR2, OLFML2A, FGFBP1, GPR3, LGR6, PCP2, WDR64, SLC2A6, APBB1, SLC22A11, FOXN1, PRKCB, ADAP1, NFE2L3, NEXN, MAB21L4, RENBP, BAG3, RHOH, CYS1, TAP2, DHRS9, TTLL1, DPP3, AKR1C1, PBX1, COL5A1, CLDN4, C8orf58, S1PR4, ACOX2, VGF, KIF17, MCAM, ACOT1, FDFT1, RGS9, SLC22A4, FOXF2, GFPT2, EEF2K, F2RL1, ZNF630, PDZK1IP1, OAS3, PRODH, C20orf96, IL7R, OR2I1, SLC2A4, SERPINH1, JPT1, CNGB1, NTF4, FAM13C, EPS8, MAST1, FBF1, AGTPBP1, IQSEC1, TRAPPC6A, TSPAN13, INSIG1, ABCA5, LCNL1, BARX1, KRT17, RASA4, WFIKKN1, SP140L, ZNF48, COXFA4L2, WDR88, CRYZ, TMEM121, ABHD17C, PRX, INHBA, MISP, PCID2, ROBO3, HSPA1A, RIGI, IGFL2, PALM, OSBPL7, ABLIM3, TNFRSF13C, DNAI7, CRISPLD2, SLC1A4, TTC12, PHF21B, PDZK1, CPQ, ATP9A, NRIP3, SLC45A1, PTGER2, PCDHGA11, SELENOW, GDPD1, NAA15, MYH2, TEF, PLXNB3, ZNF598, TRIM54, MAGEB17, LDB3, BLTP3A, PAQR8, ITGB5, PFN4, MT4, SVOPL, CITED2, STARD4, NALF1, RCCD1, SPTLC3, ADM2, C19orf33, PPFIA4, C5orf63, SLC3A2, CD24, DDN, OGDHL, SPATA6, RAB7B, PSG5, ZNF862, ART5, CYP3A5, HMG20B, IL11, MAP2K6, KRT39, HSD17B14, GBP2, HAL, SHISAL2A, GRIP2, CD55, SPINK1, RHCG, RERG, ATP1A1, BRI3BP, HMGA2, TOGARAM2, HHIPL2, MLKL, PLEKHG1, LGSN, ZNF267, GCSH, TLCD5, GALT, CSRP2, RNF19B, ZSWIM9, MFSD12, C17orf113, GPR75, KANK3, CAPN9, CHST6, GRID1, CDK18, HRK, RHOBTB1, CENPV, CFAP251, TXNRD2, GNG11, AMIGO2, SMC1B, NMI, SLC43A2, FHDC1, NUDT17, TYW3, CREB3L3, FASN, ITGA6, ADORA2B, U2AF1L4, ANKRD63, GSTM2, MFSD2A, APOC1, ANKS1B, THSD7B, SYNGR3, ODAD2, C11orf91, TMEM9, APOBEC3B, B4GALNT1, EPB41L1, PNCK, SCN4A, SPX, PSG7, PPP1R36, ARSL, ART1, MAP2K3, FOSL1, TMED1, CDH3, TNC, PHC1, TLE2, ERBB3, LRRN2, KIF21B, TMEM53, SMARCA1, SERPINB8, BNIP3L, TIMP1, CADM4, ADGRD1, CCNI2, FZD9, KCNJ4, NUPR1, TMEM59L, DISP3, NEURL1B, LRATD2, INKA1, MYH15, CIRBP, FOXQ1, KRT9, SLFN12, GPR87, HES4, VWA5A, PTGS2, C20orf204, ALYREF, TNF, ERLN, SPINK13, DUSP4, FOSL2, MATN2, GTPBP2, HKDC1, ABTB1, HDAC11, GPR17, CALHM5, P4HA3, ADAMTS10, CACFD1, SYNE1, DCST2, TNFRSF10C, RTN2, ADAMTS6, PDIA5, IPO4, PLSCR4, ABCG1, C2CD4C, KIF12, LRRC2, BMP8B, EARS2, CAPN11, MARCOL, CFD, TGM2, HR, ACTR3C, LY6K, ZNF362, TTC7B, DOCK2, ZNF843, PXYLP1, NIPAL1, TMEM132D, PTGER4, MPDU1, CRYBB3, PANK3, ALG8, DEGS2, ATP10D, CACNB2, TFEB, GRIK2, ADGRG6, ETFDH, TNFRSF10A, TBX19, CSF1R, PADI1, PSG9, THBS3, TRIM66, JDP2, AXIN2, SNCG, CMYA5, CACNA1F, STIP1, POU2AF2, APOL6, FKBP5, KIF26A, COX16, FGD6, PRDX3, CAPN2, CIMAP1B, BZW1, PTP4A3, PDE3A, TINCR, VTN, CACNA1G, ATOH8, PLCB4, KCND3, HRCT1, GUCY1A2, SPIN1, ADAMTS14, SH3BP1, OVOL1, HIF3A, CLIC3, FBXO44, RYR1, DLC1, HOXD9, FOXO6, YPEL3, TNFSF9, DNAAF1, PSPH, ARHGAP40, CREB3L4, PARD3B, TBC1D19, TNFAIP6, ADGRB2, ZNF497, MYH8, GCNT3, CTNNBIP1, APLN, RAB27B, TMPRSS6, LARS2, C10orf90, WDR31, FAM124A, RASGRP1, PRSS27, ARHGAP25, HDAC5, NFKBIE, PTGDS, TNFRSF9, C4BPA, SPOCD1, SEMA6D, PTPRN, GPC2, SOD2, HMGCS1, NIPSNAP3B, PLA2G3, WDSUB1, KCNH5, BCCIP, NR4A3, ENO3, PLAC9, ABCG2, RAB36, PATJ, UGDH, ELOVL6, DEFB1, SYDE1, TAS1R3, ARL4C, SLC25A29, INAVA, SYTL2, AMN1, RFXAP, PDLIM5, TMOD1, DMD, CAPZA1, TENM2, DDR2, PLEKHH2, ALDH1L2, MMD, MEGF6, TRIM45, RTKN2, SGK2, SLC7A5, SLCO2A1, ID2, ATP2A3, NFKB2, NMB, ADGRE5, HOXD8, ANKRD1, TCIM, ST3GAL5, TUBB4B, POP1, SELENOP, FAM110D, HDDC3, SYCE1L, PBDC1, SCNN1A, VASN, SLFNL1, DMBX1, ARF1, MALL, PILRA, BFSP1, TMEM52B, ZBED6, MSRB3, MEOX1, TRMT9B, SORBS2, AHRR, CNFN, OAF, CXCL2, TTC9, NYAP2, TUBA1B, CRLF1, C1QTNF12, AKR1B1, ANKRA2, SRPK3, COL18A1, CLCNKB, PEAK3, SLC6A15, ITGB8, CCDC191, MYH13, HIPK2, HCFC1R1, SMIM1, YPEL4, ZNF311, ZC3H12D, KLF4, PMEPA1, POR, NUAK2, HOOK2, SDF2L1, MBNL3, PSG4, MMP24, ADAM33, ELANE, GLRX, NRP1, PNMA6A, IZUMO1, MARVELD1, CERS4, HUS1, TVP23A, ECEL1, RHOB, SERTAD4, NOX5, ANK2, DUSP8, FUT1, PCDH1, MYLK, CLEC2D, KLF13, SLC6A19, CARS1, PCDHB15, INTS13, ARVCF, RAB11FIP4, PAQR5, CCN2, CSDC2, NRG1, ARHGAP8, LCN2, PHLDA1, FOXL1, ZNF467, PAOX, ETNK2, PLXNC1, TGFB2, FAXC, SLC9A3, PLXDC2, SYNPO, KNDC1, PJVK, LGALS9B, ESF1, EGR3, MICA, ARHGAP28, COL9A2, CABLES1, ZNF704, NPIPB3, REEP2, COX6B2, HSPA6, ASS1, LANCL2, CLUH, BID, SHC2, CASP14, SOX18, FAM3C, ATP6V0C, GRAMD1B, YJEFN3, ZNF580, DES, ETNPPL, RBM12, ADAMTS7, USP6, NFKBIZ, PEX11G, FRS3, FCRLB, ZNF821, PLAC1, TNFRSF21, NUDT18, SLC12A3, CDH1, EVPLL, RUNDC3B, MAP1LC3A, BLK, TRMT10C, CA12, COL16A1, CPD, CARNS1, SLC20A1, SLC12A2, CBS, DUSP6, FBXO43, SEMA3D, GOLGA6L7, PLA2G4A, COBLL1, KLHDC7B, PCK2, SPINK5, TSPAN2, TFPI, LRP1, DCST1, H1-5, RHOU, SYT15, GRM4, EGLN3, PSMD11, TERT, SEMA3A, COMP, CYP2B6, ARHGAP4, PANO1, ATP5MC1, CROCC2, PRR5L, IL33, ZNF213, RBMS3, GATA3, KRT83, TMEM178A, NCEH1, SDC4, ZFYVE28, SLC12A1, CDH5, MAPK13, HBEGF, DHRS13, SHISA2, COL26A1, RXFP1, BSND, GNAZ, FLRT3, PPEF1, MDK, BCAS3, DBP, TNNC1, CCT4, FBLN2, CRYAB, PHOSPHO1, BCL10, MAP4K1, BMPER, CARNMT1, IL22RA1, DNAL4, SBK3, MYO7B, PARP6, AKIP1, CCDC3, HEBP2, ZDHHC1, GCGR, SH2D1B, AJUBA, MSMO1, NFIL3, ENTPD2, PLIN2, GRIK5, SPACA9, HPGD, FAR2, ZNF185, PTN, CYGB, HOXC4, GAB2, DOK7, NUDT4, MRO, CA5B, CARMIL2, LRP8, TSPAN33, GNG13, CHST3, MYLK3, GNB1L, PSG6, SIK1, L1CAM, PCED1B, AOC3, IFITM1, ATP8B2, GSAP, AOC2, AMT, ZFR2, HPCAL4, REL, C1QL4, PAQR6, NEK10, MRGPRF, AKR1C3, TCN1, ZNF501, ESCO2, TRAFD1, NCOR2, TNFSF18, SLC43A1, C3orf22, PPIF, LCA5, SNTB1, ASB2, IGFBP1, ITGA2B, CAPN5, KRT80, PER3, BAG2, SORCS2, OTUD7A, HIF1A, SBSN, C4B, ERI1, MYH1, OCA2, PPP1R15A, NPHS1, SOX17, GPD1, THEM5, SMAD7, PSG1, ZNF846, WNT10B, LGALS9, COL25A1, ARHGAP33, ACP6, CILP2, KLHDC9, CCDC188, LHFPL2, GATA1, HSPA12B, RELB, SRRM4, GGACT, DENND6B, TSPAN19, SLC34A3, ZNF358, HSF2BP, ENOX1, APBB3, RORA, FBXO27, CES3, ID3, PRSS16, ZXDA, SLC39A10, KRT86, ASNS, AGMAT, VEPH1, EXD3, TMTC1, SIPA1L1, H1-10, KRT16, ULK2, ERLEC1, AARS1, ZNF517, CLTCL1, ITGA10, PDGFRB, RGPD5, CLSTN2, CGN, ESPN, GLTPD2, NTN3, TENT5B, MCTP1, MESP2, TNFRSF11B, FBXO17, CXCL10, IFI27, CFAP57, LYAR, RELN, RASGEF1B, ANXA1, C2orf15, POU6F1, CORO6, ALOX12B, C1QL1, LRRC38, RMDN2, EML2, RBM47, ACAT2, TIGD7, RGS2, RORC, GABBR1, DHRS2, FBXW4, CLMP, SDCBP, ANO9, ARHGAP6, GABRE, UPK3B, DCAF13, HSH2D, PSMA2, EDN1, NDUFAF4, CUTC, RNF187, TSSK6, ABCA13, MUC16, SH2B2, RAB26, NUMBL, RCBTB2, TMEM191B, PSMD12, NTN1, INHBE, FABP5, FN1, CLCN4, CLDN7, AQP7, KLC3, NYAP1, IL17RE, PRSS36, GNG7, ALPI, PKP3, PITPNC1, POLR3G, BTBD8, SPAG1, ITGA2, PRSS22, RBP4, DIRAS1, APLP1, SETBP1, SPATA9, SLC2A8, CHST13, PDGFB, NPIPA1, CPLX1, FSCN2, IRF7, ECM1, ITPRIP, RORB, RNF157, USP43, TRIB3, C21orf58, DLX3, FASTKD5, CACNA1D, C1QTNF1, CASZ1, AVPI1, SMAD9, GPRIN2, MSRA, CFAP74, PROCR, LRRC75A, HSPA4, PARP4, GLS, BEST1, PCYOX1L, DMGDH, CCL28, IL27RA, HBA2, IRAK2, SCUBE1, GPR155, DBI, BMF, MXD3, FYN, ANKRD37, BAD, MFAP2, SH2B3, ST6GALNAC4, ULBP1, EMP3, NLRC3, MOV10L1, CLU, SQOR, S100P, GPNMB, FGF2, PRRT2, GBP3, DYRK4, CBLN3, CFAP210, SH3RF2, GLI2, CLCNKA, ZNF32, MVD, ZNF599, NFKBIA, SLC5A3, GSDMB, ENTPD7, SLC12A8, CHPF2, CXCL8, ZNF19, LRRC32, OIT3, CUEDC1, BCL7A, IL6R, RNF19A, AMPD3, GALNT12, OLR1, TBC1D3L, TRPA1, RARRES2, ACKR3, GCOM1, UROC1, CHAC2, TLE6, C4orf36, LMNTD1, ZNF419, SESN3, HHAT, CRACDL, JAK3, GEM, DNAJA4, EFNB2, PTDSS2, RBM14, NDRG1, CD163L1, RCAN3, RASIP1, RAB32, NINJ2, RASGRP3, NIBAN1, ISLR, PPP1R3E, TXNIP, DTX4, IDI1, STS, CYCS, CCN1, CDC42BPG, GPR153, SLC13A4, COX7B, KLK1, FKBP14, TMEM45A, HDHD2, SYNPO2, THBS2, AKNAD1, ALPG, EBI3, CARD14, CCDC187, COL4A6, SDK1, SOX6, SLC22A5, PDZD7, PKD1L2, LBH, ADAP2, IFI16, CPLANE1, H6PD, HEG1, SERINC5, SMIM45, CALR, PDK4, CREB3L1, DIPK1B, ZNF665, GSG1L, FANK1, DNAJA1, SV2B, RRM2, ELFN2, ACSF2, ADGRA3, LUZP2, PLCD1, ACSL1, SGMS2, ITGAM, C1orf198, RHOBTB3, P2RX1, PIK3C2B, ALPL, RASSF7, MFAP5, SALL4, SPRY4, ALKBH3, TYRP1, SESN2, ADGRG2, DENND2B, CTSC, FSIP2, ANPEP, CCN5, STAC2, PSMD1, MRPS35, SDSL, C4orf33, GABRA3, TMPRSS5, AMHR2, MOCS2, BCAM, HSP90AA1, OSMR, KRT40, CAB39, HOXA5, ADGRB1, ANGPTL4, MYO18A, COL1A1, CPAMD8, HSPD1, EPHA5, OAS1, WTIP, CYP51A1, HSP90B1, NETO2, BRICD5, LMNTD2, ZFP3, EFHD1, FAM9B, PIP5KL1, TTC7A, PAG1, PANX1, TLN2, TRNP1, CCDC177, ADAM21, SLC6A7, HLA-B, LRG1, C4A, MDFI, MN1, NRP2, CHORDC1, KRTAP5-1, LAPTM5, CRTC3, PKIG, CEMIP, NOXA1, VWA7, TLR6, C16orf96, MPZ, MAPK4, SPINK4, CHRNB1, BIRC3, ATP8A1, CBR3, MYBPC2, HSPA1B, ARHGAP26, SLC1A2, ZNF514, DUSP2, GRIN3B, TOP1, ELK3, PPP2R2B, PTPRQ, CHST7, IL18, TMCC2, TENT5C, GCAT, EGR4, PRNP, ARPIN, GAREM1, PPOX, EOMES, TMEM268, SDC2, GNE, LDAF1, OSCP1, RNF182, CDH4, DHX9, MAP2, BAMBI, DDIT3, ASPG, FBN2, MTHFD1L, ZFP36L1, ZFP90, DEFB131B, IL17REL, SLIT2, CTSS, SNED1, TPST1, SLC2A3, PPIB, PSG2, FRMD5, EPB41L3, WNT9A, GREM1, CADM1, SLC27A6, PTGES, CYP2U1, CALB2, PPARG, CD53, CASKIN1, ACSS2, NRG2, FRY, VMAC, GLCE, ERAP1, FBLN5, B3GNT5, ENTPD8, PCDHGA10, LDHC, COL6A2, RHBDF1, PRSS53, AIRE, DISP2, KRT23, CDHR5, SPMIP4, PHETA1, OOSP3, CSGALNACT1, ATP8B4, ZNF341, TP53I11, DENND3, AHR, MST1, CXCL3, ATF3, C1R, SAMD12, ALOXE3, PLIN5, HPD, CCDC163, LTF, EYS, ARC, TMC5, NCK2, KLHDC8B, SPATA4, B4GALT6, HDAC6, DENND1C, SLC24A1, FXN, PITPNM3, SORCS1, OLFML2B, CNKSR3, PABPC4L, ZG16, SPEF2, TENT5A, PPP1R3G, CD82, TSPAN8, SPEG, UNC13A, IER3, DCBLD2, SPAAR, MRPL23, PPP1R13L, NHS, TMEM33, FSTL4, TMEM139, DNAJB2, BCAR1, DUSP5, GADD45A, FABP3, EPPK1, NID1, FGF22, CEP290, IRF5, WHR1, ZBTB38, UNC13B, PTH1R, ACTRT3, FGFBP3, FOXP2, RIMS3, VWA1, SCG2, CIMAP1C, TRAF1, PGM5, SERF1A, MRAS, ASPH, DDAH2, TFB2M, EN1, TMEM79, MAP3K12, ZBTB20, ATP6V0A4, ADAMTS13, CHRD, KRT81, TXLNG, TBXA2R, KCNQ1, TXNDC5, PRKCH, PCDHGB7, IPCEF1, PI3, ENO2, AK7, C14orf180, HSD17B7, B4GALT2, SYNC, SAMD4A, SAMD11, DMRTA1, CHRNA4, ICAM1, WFDC3, LMTK1, UBE2N, SCAND3, TNFRSF14, LY6D, NPY4R, GADD45B, IGSF9B, COL4A3, NME9, WWOX, JPH2, ATP11C, IKBKE, ADAMTS15, DCLK2, AKAP12, SKAP2, BEAN1, TMEM8B, EVA1A, NHSL1, KCNH3, IL6ST, PCDHGA1, DOCK4, ING4, PDLIM4, NCCRP1, ERVMER34-1, VAV3, TSACC, PCDHB12, INSL4, PNMA2, RPS6KL1, CBLB, KCNMB3, KIAA1217, ULK1, PGCKA1, TLR5, CALY, ZXDB, KAT14, HMMR, TLCD2, CRIP2, PAIP2B, WNK4, CTSL, HPN, SLC25A27, GALNTL6, FRMD4B, PROM2, IMPA1, CYP19A1, CA9, TRIM31, TRIM46, DERL3, HSPB8, ZNF132, FOXS1, BMP4, CPPED1, FGF21, CTH, RBM43, CEBPA, TBCEL, NEBL, SPTB, ZNF396, MARCO, PRPH, CASP4, OLFML1, FAM227B, KRT34, PROC, MASP1, FAM50B, SUN3, OBSL1, MYEOV, CGAS, HLX, ABO, LYPD1, TNFSF15, PADI3, MYOM3, HMCN1, GPIHBP1, NEU1, SEMA5A, TCEA2, ANXA10, PRPF40B, GRK1, DOCK11, DKK1, IZUMO4, H1-4, SAPCD1, NXPH4, MAST4, SYT14, SGO2, TGM1, RHBDD1, ASAP3, GPRC5B, HSPB7, TMPRSS3, AKTIP, KREMEN1, KCTD11, METTL25, HOGA1, MOB3B, ELN, SCART1, ID1, ROR2, CDK14, OTOG, PIGZ, GNA15, B3GNT3, OPHN1, DIO3, CELSR2, CHRM3, RRAD, DUSP9, SLC25A42, MYH3, SEC24A, AQP11, TRANK1, KYNU, SLC22A15, GPAT3, MAFK, SCNN1D, VIPR1, PKP2, TRIML2, CASP1, CNKSR1, ACSL4, HSPH1, MTUS2, ZNF777, ALPP, TGFA, UCHL3, PIWIL3, SLC6A3, HS1BP3, GAL, LIMS2, CUL4B, AOX1, XPC, PLPP7, CRYBG1, TUBB4A, TEKTIP1, C1QTNF3, INPP5J, RDM1, GALNT13, DHDH, IL31RA, OASL, TLR4, TAP1, FNDC3A, FN3K, TLCD3B, HTR1D, PSD2, BCL2, HPCAL1, PPP1R3C, SULF1, MUC2, RAET1E, PRDM8, MYOZ1, CHPF, MEIOB, TXNRD1, TMEM269, MAPK8IP1, UXS1, MYADML2, SQSTM1, MORN4, PSD3, INTS7, CD22, NT5E, CMKLR2, STN1, IL1R1, MMP11, RIBC1, PHLDB1, LANCL3, GARIN5A, TMEM255B, MMP17, MCF2L, SORL1, SPRY3, ARHGAP29, SLC51B, DRP2, PPM1H, MMP19, PHLDA2, NPY4R2, TXK, PHKA1, CTSF, MAB21L3, EGR1, KIAA1614, GCLC, SLCO3A1, MORN1, GOLM1, STAMBPL1, LDLRAD4, ZNF831, SFTPB, MBNL1, MVK, CCDC15, ST14, DDX10, C1GALT1C1, TTC21A, ERG28, AFF3, RASSF9, ODAD4, NCF2, B4GALNT2, FKBP4, CUX1, PHGDH, ACTC1, TNFRSF1B, DOCK8, NKD2, ARRDC4, TTC6, MPZL2, CAMK2A, SOX9, NECTIN4, LHX9, FOXA1, AMOTL2, LRRC23, LCN12, KCTD15, ATF5, POLR1F, RNF223, FOXP1, DLX4, PKP1, TTC27, SMPD3, IGSF23, C1GALT1C1L, EDEM3, VIT, USH1C, ARFGEF3, LRRC8C, PRDM6, RCOR2, SKOR1, DGKD, PXDC1, FAM167B, PDLIM2, TMOD2, IFT46, RIMS4, CHL1, BDKRB2, KRT15, PROZ, ZDHHC11B, ANXA9, LARGE2, LRRC37B, CCDC74B, ASPDH, STRA6, NUP205, HSPA4L, SH2D3C, RASL11A, MAP1A, C11orf71, FBXO2, HCN2, MAP1B, NEDD9, NXNL2, SPARC, GPR173, CD9, HSPE1, CDC42EP1, IL20RB, ZNF395, CPE, MOSMO, CHD5, LDLR, TMED5, MYH4, DMBT1, PSAT1, CELF2, INHA, GPRC5A, ACP3, TEDC2, CLGN, CTIF, CCDC24, PRDX6, HMGCR, ADI1, RASSF2, HYCC1, ZC3H12C, CYB5R2, CYP24A1, CYP2E1, SLC36A4, GZMM, LTK, MB, LRRC26, NLRP10, KCP, LYPD5, MYT1L, THPO, GRAMD2A, VWF, PSME3, ALPK2, CFAP58, CHAC1, SYT7, CARF, NCLN, SLC6A9, MATN4, MOGAT3, PDZD4, TSEN15, SRGN, CTNNB1, GCNT2, SLC16A8, DYNC1I1, LARP6, MEGF8, EVI2B, ENTREP1, LYPD6, ABLIM2, IGFBP6, ANO2, MCCC2, PDP2, VGLL3, TSPAN5, PLPP3, SLC29A4, SFPQ, C11orf86, PIH1D2, STXBP6, CNGA1, SEC14L2, TMEM158, EMILIN1, CRB3, FST, ODAD3, LGI3, STON1, SPTBN4, TMEM266, CPED1, RHBDL1, EREG, CTSV, ANKRD24, NRIP1, AKR1C2, ADRA2C, BACE2, AFAP1L2, ACO1, TESMIN, CDCP1, OPN1SW, SSC5D, STXBP3, ANKRD2, CMTM2, CDH2, COMMD7, HAS3, ANTXR2, ALS2CL, PIEZO2, ARSI, DNMT3L, NKX2-1, PRSS56, DHCR7, CAPS, ERGIC2, IL32, WNT1, PSORS1C2, LYRM9, GAS7, CRB2, GP1BA, CEACAM1, SEMA6C, SCARA3, NFKBIL1, MUC5B, SERPINE2, SLC1A1, PSMB2, SQLE, TSC22D3, KRCC1, MAGI2, GPRC5D, LOC102724594, RGL3, VEGFC, SATB1, PERM1, GLRB, ARHGEF25, NEGR1, ANXA8L1, WDR72, RAB3IL1, PUDP, EXOC3L4, DUSP10, DOCK3, C6orf132, CEACAM19, MYCL, CACNA1H, ACSL5, SIX4, GARNL3, ZNF66, TP73, CCDC9B, NAV3, GABBR2, ANXA3, FYB1, RAB17, TBX3, CEBPG, PZP, PEX39, SARM1, IGFL4, DAB2, CAMSAP3, STC2, UNC13D, RGCC, NOTUM, NATD1, RBM24, C2orf72, KCNK15, MISP3, AREG, IRF2, H1-0, YBX2, CD58, KCNK3, SPOCK1, TTLL3, CRLF2, MORC3, TBXAS1, ZNF595, CSF2, SEMA6B, PSPC1, SLC7A2, PNPT1, CLPTM1L, PDIA4, SEMA5B, FASTKD2, RNF39, KRT7, DOP1B, LMAN1, LAMB3, SLC7A8, THSD4, ALG9, CD44, SLC4A3, PIWIL2, RNF224, MYOM1, ANG, MUC3A, ARHGEF37, FOS, RBM20, DNAAF3, HDC, NAMPT, GDPGP1, COL9A3, CD177, CACNG3, CARD6, NSDHL, SUSD2, B3GNT6, PCSK1, PLEKHG4B, PABIR3, SLC60A1, UCN, MS4A7, ESPNL, NNMT, TOMM5, FOXB1, AHSA1, PROM1, TTLL9, SCN1A, C13orf46, GAL3ST1, RPGR, GPR183, TNNT1, ZNF365
Column: Table_1.XLSX-Sheet1-Unnamed_7
Caption: DN cells, and PER3 was still among the most downregulated DEGs in DP cells (**Supplementary Table 1**)  Click here for additional data file

Paper: PMC8012816
